Source: Rummagene, which extracts columns of genes from supplementary tables. Genes are given as human symbols even where the study used another organism, and not in the table's order.

Genes (18): BRPF1, CCDC106, DDX23, FOXI3, GKN1, HAND1, HSPB3, LPCAT1, NHSL2, PC, PCNX3, PTGR1, RCN2, SLC7A6OS, SPTBN1, TXNDC11, ZNF287, ZNF444
Column: ab-23-0202-Supplementary-Table-3.pdf-0-gene2_mRNA

Genes (19): BICRAL, CBARP, DDX55, DOP1B, ELFN2, ETV3, GABRD, GCSH, GK5, GSTO1, ISG20L2, MAGT1, MYBL2, NARS1, NCOR1, NLE1, TRIOBP, TRNAU1AP, ZNF143
Column: ab-23-0202-Supplementary-Table-3.pdf-1-C6H1orf174

Paper: PMC10766486
